Paper: PMC11182653
Source: Rummagene, which extracts columns of genes from supplementary tables. Genes are given as human symbols even where the study used another organism, and not in the table's order.

Column: tkae017.nxml-Table_1-Gene_symbol
Genes (7): MAP2K1 PLAUR CCL2 CCL20 FER IL6 FBXW7
